Gene lists read by software from the paper's tables and supplementary files (Rummagene). Names were converted to human gene symbols, whatever the organism studied; row order is not kept.

Genes (6): IL6, GAPDH, FPR2, MARCO, FPR1, CCL2
Column: 10020_2024_959_MOESM1_ESM.docx-0-Gene

Paper: PMC11566284
